Paper: PMC6580486 (part 1 of 2)
Gene lists read by software from the paper's tables and supplementary files (Rummagene). Names were converted to human gene symbols, whatever the organism studied; row order is not kept.

Column: 12885_2019_5681_MOESM34_ESM.xlsx-Sheet2-Table_S20_Druggable_Exome_Sequencing_Targets_-_PCB490
Caption: to the dbSNP database [48]. All variants are of unknown clinical significance (Additional file **34**)  Table S20. Druggable Exome Targets - PCB490. (XLSX 11 kb)
Genes (5): ABL1, MAP4K5, MDM4, NOTCH1, PAK4

Column: 12885_2019_5681_MOESM32_ESM.xlsx-Sheet3-Table_S18_Exome_Sequencing_Data_-_PCB490
Caption: whole exome sequencing, and whole transcriptome sequencing (Additional file 13: Figure S13, Additional files **32**)  Table S18. Exome Sequencing Data - PCB490. (XLSX 345 kb)
Genes (2333): ABCA12, ABCA13, ABCA4, ABCA7, ABCA8, ABCB1, ABCB7, ABCB8, ABCB9, ABCC12, ABCC3, ABCC4, ABCC8, ABCC9, ABHD10, ABHD16A, ABHD4, ABI3BP, ABL1, ABLIM3, ABO, ABR, ABRAXAS2, ACADM, ACAT1, ACOT7, ACOT9, ACP4, ACR, ACSBG2, ACSF3, ACSS1, ACTC1, ACTN1, ACTN4, ACTR3B, ADAD2, ADAM10, ADAM15, ADAM19, ADAM21, ADAM32, ADAMTS19, ADAMTS7, ADAMTSL5, ADARB2, ADCK5, ADCY10, ADCY6, ADCY7, ADCY9, ADCYAP1, ADGRB1, ADGRF1, ADGRF4, ADGRL1, ADGRV1, ADM2, ADRA2C, ADRB2, ADSS2, AEBP1, AFDN, AFF3, AFP, AGAP5, AGGF1, AGK, AGO4, AGPAT4, AGPS, AHCTF1, AHDC1, AHI1, AHNAK2, AHRR, AHSG, AIDA, AJAP1, AJM1, AKAP1, AKAP12, AKAP13, AKNA, AKR1B15, AKR1C4, ALB, ALDH18A1, ALDH4A1, ALDH6A1, ALG10, ALG9, ALKBH8, ALS2, AMER2, AMIGO3, AMN, ANGPTL1, ANK1, ANK3, ANKFY1, ANKHD1, ANKIB1, ANKRD18B, ANKRD33B, ANKRD35, ANKRD36, ANKRD36C, ANO2, ANO3, AOC1, AP1B1, AP1M2, AP2A2, AP2M1, AP3D1, AP5Z1, APBB2, APOBR, APOO, APPL1, AQR, ARAP1, ARAP3, ARHGAP10, ARHGAP15, ARHGAP18, ARHGAP24, ARHGAP39, ARHGAP4, ARHGAP45, ARHGAP8, ARHGEF1, ARHGEF10, ARHGEF10L, ARHGEF11, ARHGEF12, ARID1A, ARID3B, ARID4B, ARIH1, ARL14EP, ARMC10, ARMC2, ARMC3, ARMC5, ARMC8, ARMH3, ARNT2, ARPC1A, ARPC5, ASAH2, ASB10, ASCC1, ASPDH, ASS1, ASTN2, ATAD5, ATF6, ATG12, ATG13, ATG9B, ATL2, ATOH8, ATP10D, ATP11C, ATP1A3, ATP1B1, ATP2A2, ATP2B3, ATP2C1, ATP2C2, ATP5IF1, ATP6V0A1, ATP6V1D, ATP8B2, ATP8B3, ATRAID, ATRX, ATXN7L3, AVPR1B, AXIN2, AZIN2, B4GALT5, BAGE5, BAHCC1, BAIAP2, BASP1, BAZ2B, BBS9, BCAM, BCAP29, BCAT2, BCL11A, BCL2L10, BCL9L, BCOR, BDP1, BHLHE22, BICC1, BICD1, BIN1, BIRC6, BIRC7, BIVM, BLOC1S6, BLTP2, BMAL1, BMERB1, BMP1, BMP2K, BMP6, BMPR1A, BMPR2, BNIP1, BNIP3L, BOD1L1, BOLL, BOP1, BPNT1, BRD4, BRD9, BRICD5, BRIP1, BRPF3, BRWD1, BSG, BSN, BTAF1, BTBD2, BTN1A1, BZW2, C11orf65, C12orf75, C15orf62, C1QC, C1orf52, C1orf56, C1orf94, C2, C20orf96, C21orf58, C2CD2, C2orf81, C4orf33, C4orf50, C5, C5orf52, C6orf62, C8B, CA8, CABP4, CACNA1A, CACNA1C, CACNA1G, CACNA1H, CACNA2D4, CACUL1, CAD, CALB2, CAMSAP1, CAMSAP2, CAPN12, CAPN5, CARD11, CARD8, CARMIL1, CARS2, CASK, CASP4, CASP5, CASP8, CASZ1, CATSPER2, CATSPER4, CATSPERT, CBL, CC2D2B, CCAR1, CCDC138, CCDC14, CCDC141, CCDC142, CCDC154, CCDC175, CCDC179, CCDC183, CCDC192, CCDC27, CCDC3, CCDC30, CCDC32, CCDC34, CCDC40, CCDC73, CCDC82, CCDC88A, CCDC88B, CCNB3, CCNJ, CCNT2, CCT2, CCT6B, CD109, CD1E, CD276, CD320, CD38, CD46, CD58, CD74, CD82, CD99, CDC14C, CDC34, CDC37L1, CDC42BPG, CDC50A, CDCA7L, CDH12, CDH15, CDH16, CDH23, CDHR2, CDHR3, CDK11A, CDK11B, CDK5R2, CDK8, CDKL5, CDKN1A, CDRT4, CDV3, CEACAM8, CELA2B, CELF2, CELF3, CELSR1, CELSR2, CENPE, CENPF, CENPN, CEP112, CEP120, CEP126, CEP152, CEP162, CEP164, CEP170, CEP170B, CEP295, CERCAM, CES1, CFAP157, CFAP20DC, CFAP221, CFAP44, CFAP74, CFI, CFTR, CGB1, CGB3, CHD1L, CHD3, CHD4, CHD8, CHGA, CHIC1, CHID1, CHMP5, CHRNA4, CHRNA9, CHST10, CHTF18, CHURC1, CIAO3, CIDEA, CILP, CIPC, CKAP5, CLASP2, CLCN1, CLCN4, CLCN7, CLCNKB, CLDN16, CLDN3, CLDN9, CLDND1, CLIP4, CLN6, CLRN1, CLSTN3, CLU, CLYBL, CMC2, CMTR1, CNKSR2, CNOT3, CNOT6, CNOT6L, CNP, CNTN6, COCH, COG3, COL11A1, COL13A1, COL14A1, COL18A1, COL1A1, COL24A1, COL25A1, COL3A1, COL4A1, COL4A2, COL4A5, COL5A1, COL6A5, COL9A1, COL9A2, COMMD1, COMMD6, COPS9, COX7A1, CPAP, CPNE7, CPOX, CPPED1, CPS1, CPSF2, CPSF6, CPSF7, CPT1B, CRAMP1, CRB2, CRHR1, CRIM1, CRIPT, CRISP1, CROCC, CROCC2, CRTC1, CRYBB1, CRYGA, CRYZL1, CSDE1, CSF1, CSF2RB, CSMD3, CSNK1A1, CTBP2, CTBS, CTNNA1, CTNNA3, CTNND2, CTPS1, CTPS2, CXCL5, CXCR3, CXXC4, CXXC5, CXorf66, CYB5D1, CYB5D2, CYB5R2, CYBA, CYBRD1, CYP2A6, CYP2C9, CYP2D7, CYP2U1, CYP46A1, CYP4A22, DAB2IP, DACT1, DACT2, DAGLA, DAPK3, DAXX, DAZAP2, DCAF1, DCAF13, DCAF7, DCAF8L1, DCAKD, DCC, DCDC1, DCHS2, DCLK1, DCLRE1A, DCP1B, DCP2, DCST2, DCTN2, DCTN4, DCXR, DDX11, DDX17, DDX19B, DDX24, DDX41, DDX49, DDX54, DDX55, DENND1C, DENND2B, DENND4A, DENND4C, DEPDC5, DERA, DGCR6, DGKB, DGKG, DGKK, DGKQ, DGKZ, DHPS, DHRSX, DHTKD1, DHX15, DHX32, DHX33, DHX37, DHX9, DIAPH1, DIDO1, DIS3L, DIS3L2, DISC1, DISP2, DISP3, DKC1, DLC1, DLG5, DLGAP4, DLGAP5, DLX6, DMBX1, DMRT2, DMRTA1, DNA2, DNAAF10, DNAAF8, DNAAF9, DNAH10, DNAH14, DNAH17, DNAH6, DNAH7, DNAH8, DNAI1, DNAJB9, DNAJC11, DNAJC24, DNAJC6, DNHD1, DNM1L, DNM2, DNM3, DNMT3A, DOCK10, DOCK2, DOK7, DOP1A, DOP1B, DPP6, DPP7, DPY19L2, DPY19L4, DPYSL4, DRAM1, DRC1, DRC11, DRC2, DRD4, DRICH1, DSCAML1, DSCC1, DSPP, DST, DTNA, DTX1, DUSP15, DUSP22, DUSP3, DUSP9, DUX4, DYNC1H1, DYNC1I1, DYNC1LI2, DYNC2LI1, E2F4, E2F8, EAPP, EBF1, ECE1, EDC3, EDC4, EDNRA, EDRF1, EEA1, EEF2, EFCAB7, EFCAB8, EFNB2, EGFL7, EGFLAM, EGR1, EHMT1, EID3, EIF2AK1, EIF2AK4, EIF2S3, EIF3B, EIF4EBP1, EIF4G2, EIF4G3, EIF5, EIF5B, ELP2, EMC8, EML2, EML5, EMX2, ENKUR, ENO2, ENPP3, EP400, EPB41L4B, EPHB1, EPHB2, EPN3, EPOR, ERBB2, ERLIN2, ERP27, ESR2, ESX1, ETFA, ETFDH, ETV1, EVL, EXD3, EXOC4, EZR, F8, FAAP100, FAM120A, FAM133B, FAM135A, FAM13A, FAM13B, FAM151B, FAM186A, FAM193A, FAM227B, FAM50A, FAM76A, FAM76B, FAM8A1, FANCA, FANCD2, FANK1, FAP, FARSA, FAS, FASN, FAT1, FAT3, FAT4, FBL, FBN1, FBN2, FBP1, FBRSL1, FBXL16, FBXL18, FBXL20, FBXO30, FBXO43, FBXW7, FCGBP, FDFT1, FDXR, FGD2, FGFR1, FGFR4, FGFRL1, FGGY, FHAD1, FHOD1, FIP1L1, FKBP11, FKBP4, FLG, FLRT1, FLT1, FLT4, FMN2, FMO5, FN1, FOCAD, FOXA2, FOXD4, FOXD4L1, FOXE1, FOXJ2, FOXK1, FOXN2, FOXP1, FOXP2, FOXS1, FRAS1, FREM2, FRG1, FRG2B, FRG2C, FRMD6, FRMPD3, FRY, FSCB, FST, FUCA1, FUT4, FXYD2, G2E3, GABPB1, GABRA3, GABRB2, GABRG2, GADL1, GAGE2E, GALNT1, GALNT14, GALNT2, GALNT7, GALNT8, GALNT9, GALR2, GARRE1, GAS6, GASK1B, GATA2, GBA2, GBA3, GCDH, GCN1, GDI1, GDPD2, GEN1, GFRA1, GIGYF1, GINS2, GIT2, GJB6, GLDC, GLOD4, GLRX5, GLYATL3, GM2A, GMCL2, GMEB1, GMEB2, GMNC, GMPPA, GNB1L, GNG2, GNRHR, GOLGA6A, GOLGB1, GON4L, GPALPP1, GPAM, GPD2, GPR132, GPR146, GPR15, GPR160, GPR161, GPR162, GPR171, GPR18, GPR27, GPR37L1, GPSM1, GREB1, GRIA1, GRIA2, GRIA4, GRIN2A, GRIN3B, GRIP1, GRIPAP1, GRK3, GRK5, GRM1, GRXCR1, GSAP, GSE1, GSKIP, GSPT1, GSTO1, GTF2A1L, GTF2F1, GTF2H1, GTF3C2, GTF3C3, GTPBP4, GTSE1, GUCA1A, GUCY1B1, GYPC, GYPE, GYS2, GZF1, H2BC13, H2BC14, H4C11, HADH, HADHA, HAND1, HAVCR2, HBG1, HCFC1, HCFC2, HCN2, HCN4, HDAC4, HDAC5, HDAC7, HDAC9, HDC, HEATR5B, HECTD4, HELZ2, HEPH, HERC1, HERC2, HERC6, HFM1, HGFAC, HHIPL2, HIC1, HIF3A, HINT3, HIPK1, HK2, HLA-B, HLA-DQA1, HLA-DQA2, HLA-DQB2, HLA-DRA, HLA-DRB1, HLA-DRB5, HLCS, HMBOX1, HMCN1, HMGB2, HMGCL, HMGXB3, HNRNPA1, HNRNPA3, HNRNPC, HNRNPUL2, HOMER2, HOOK3, HOXA1, HOXA2, HOXB3, HOXD11, HPDL, HRCT1, HRNR, HS3ST3B1, HSD17B14, HSD17B7, HSDL2, HSF1, HSP90B1, HSPA6, HSPG2, HTRA3, HVCN1, IBTK, ICA1L, ICAM5, ICE1, IDS, IFFO1, IFI16, IFI44L, IFNA8, IGF1R, IGF2R, IGFBP6, IGFN1, IGHMBP2, IHO1, IL1B, IL23R, IL27, IL2RG, IL31RA, IL32, IL3RA, IL7R, IMPA2, IMPG1, ING5, INHBA, INO80D, INTS1, INTS10, INTS2, INTS6L, INTS8, IPO11, IPO8, IQCN, IQGAP1, IQGAP2, IQSEC2, IRF2BP2, IRF6, IRGC, IRS1, IRS2, IRX3, IRX4, ISL2, ITGA11, ITGA2, ITGA7, ITGAE, ITGB4, ITIH3, ITM2A, ITPR1, ITPR3, ITSN1, IVL, IWS1, JAKMIP3, JAM3, JMJD1C, JPH3, JPT2, JUP, KANSL1, KANSL3, KASH5, KATNB1, KBTBD4, KBTBD8, KCNA10, KCNA4, KCNB1, KCND3, KCNH6, KCNH7, KCNIP1, KCNJ12, KCNJ18, KCNK10, KCNK2, KCNN3, KCNQ1, KCNQ4, KCNQ5, KCP, KDELR1, KDM1B, KDM4C, KDM5C, KDR, KIAA0513, KIAA1586, KIF1A, KIF21A, KIF25, KIF26B, KIF27, KIF5C, KIFAP3, KIR2DS4, KIR3DL1, KIR3DL2, KIR3DL3, KIRREL3, KL, KLHL14, KLHL17, KLHL18, KLHL27, KLHL30, KLHL40, KLRC1, KLRC2, KMT2A, KMT2C, KNL1, KPNA1, KPNA3, KRABD4, KRT1, KRT10, KRT24, KRT28, KRT76, KRT85, KRT86, KRTAP10-10, KRTAP10-4, KRTAP10-6, KRTAP10-7, KRTAP2-2, KRTAP4-11, KRTAP4-16, KRTAP4-4, KRTAP5-4, KRTAP9-2, KRTAP9-9, KTN1, KYAT3, L1CAM, L1TD1, L2HGDH, LAD1, LAMA3, LAMA4, LAMA5, LAMC2, LARGE1, LARP4, LARS1, LAT, LCAT, LCMT1, LCN1, LDLRAD3, LEKR1, LEPR, LFNG, LGALS8, LGI3, LGR4, LHB, LHCGR, LHFPL3, LIG1, LILRA1, LILRA2, LILRA5, LILRA6, LILRB1, LILRB2, LILRB3, LIMCH1, LLGL1, LMBR1L, LMF1, LMNB2, LMO7, LMOD1, LMTK1, LMTK3, LONP2, LONRF1, LOX, LOXHD1, LPCAT1, LPCAT2, LRATD1, LRBA, LRCH1, LRCH2, LRCOL1, LRGUK, LRIG1, LRIG3, LRIT3, LRP1, LRP1B, LRP2, LRP3, LRP5, LRP8, LRRC17, LRRC43, LRRC45, LRRC49, LRRC75A, LRRK1, LRRN3, LRRN4, LRTM3, LTBP4, LUC7L3, LZIC, LZTR1, LZTS3, MAB21L2, MACO1, MACROH2A2, MAD1L1, MADCAM1, MAEA, MAG, MAGEB3, MAK, MAN1B1, MAN2A1, MAN2C1, MAP10, MAP2, MAP3K1, MAP3K9, MAP4, MAP4K2, MAP4K4, MAP4K5, MAP6D1, MAPK14, MAPKAPK5, MARCO, MARK1, MARK4, MARVELD3, MAST2, MAST4, MATN3, MBD3, MBNL1, MCC, MCF2L2, MCTP2, MCUB, MDH1, MDH2, MDK, MDM4, MDN1, MED1, MED12, MED12L, MED14, MED15, MED22, MEGF6, MEIS2, MELK, MEPCE, MERTK, MEST, METAP1D, METRN, MFSD2A, MFSD6, MGAM, MGAT3, MICAL3, MIDEAS, MIER1, MIER2, MIER3, MIOX, MIS18A, MKI67, MKRN2, MLF1, MLLT1, MLLT10, MME, MMP14, MMP17, MOGAT3, MORN3, MOSMO, MOV10L1, MPHOSPH9, MPI, MPND, MPRIP, MROH1, MROH6, MROH8, MRPL23, MRPL52, MRPS25, MRPS26, MRS2, MRTFA, MS4A6A, MS4A7, MSANTD1, MSLN, MSRB3, MT-CYB, MT-ND1, MT-ND2, MT-ND5, MT-ND6, MTA3, MTARC1, MTCL1, MTERF1, MTERF4, MTG1, MTHFD1, MTHFD1L, MTMR6, MTMR7, MTO1, MTR, MTREX, MTRR, MUC12, MUC16, MUC17, MUC19, MUC2, MUC20, MUC21, MUC3A, MUC4, MUC5AC, MUC5B, MUC6, MUCL1, MUCL3, MX1, MXD3, MYADM, MYBBP1A, MYBPC3, MYH3, MYH4, MYH7B, MYL2, MYO15B, MYO1B, MYO1F, MYO1H, MYO7A, MYO7B, MYT1, MYT1L, N4BP2L2, NAA20, NAA30, NACA, NACC1, NACC2, NALF1, NAP1L2, NAP1L4, NARS1, NBPF12, NBR1, NCAM1, NCAPH2, NCBP1, NCOR2, NDRG2, NDRG4, NDST1, NECTIN2, NEDD4L, NEK1, NEK5, NEMF, NEURL3, NEUROD2, NEUROG1, NF1, NFASC, NFAT5, NFATC2, NFATC2IP, NFIC, NFU1, NHERF2, NICN1, NINL, NIPBL, NIPSNAP2, NISCH, NKAIN2, NKIRAS1, NKPD1, NKX2-1, NKX2-5, NLGN3, NLRC4, NLRP1, NLRP11, NLRP4, NMBR, NME7, NMI, NNT, NOB1, NOC2L, NOC3L, NOL4, NOLC1, NOM1, NOP53, NOS3, NOTCH1, NOTCH3, NOX3, NPAP1, NPAS3, NPEPL1, NPEPPS, NPL, NPM1, NPR3, NR1D2, NR1H4, NR2F2, NRAP, NRGN, NRXN3, NSD2, NSD3, NSF, NTSR2, NUBP1, NUCB1, NUCB2, NUDT10, NUFIP2, NUGGC, NUMA1, NUMBL, NUP107, NUP188, NUP210L, NUP214, NUP42, NUTM2F, NWD1, NWD2, OASL, OAZ2, OBP2A, OBSCN, ODAD1, OGDHL, OGT, OLFM3, ONECUT2, OPA1, OPLAH, OR10A7, OR10AC1, OR10G4, OR10X1, OR12D2, OR13C3, OR14I1, OR1L3, OR1L4, OR1L6, OR2A14, OR2A7, OR2F2, OR2L3, OR4D10, OR4D11, OR4K5, OR4N2, OR4Q2, OR4Q3, OR52B6, OR6C4, OR6T1, OR8B2, OR8G5, OR8K5, OR8U1, ORC5, OSBPL2, OSBPL3, OSBPL5, OSBPL9, OSGIN1, OSMR, OTOF, OTOGL, OTUD5, OTUD7A, OVCH2, OXCT1, P2RX6, P3H2, PABPC3, PAK1IP1, PAK2, PAK4, PALB2, PAPOLA, PAPPA, PAPPA2, PAQR3, PARD3, PARD3B, PARG, PARP14, PARP4, PARP8, PASD1, PAX7, PAXIP1, PBRM1, PBX1, PC, PCDH10, PCDHA1, PCDHA4, PCDHA8, PCDHB11, PCDHB13, PCDHB14, PCDHB15, PCDHB2, PCDHB3, PCDHB5, PCDHGA1, PCDHGA12, PCDHGA4, PCDHGA6, PCDHGA9, PCDHGB7, PCGF2, PCNX2, PCSK1, PCSK4, PDE1A, PDE2A, PDE4D, PDE4DIP, PDE7B, PDGFRA, PDGFRB, PDIA6, PDK3, PDLIM4, PDP2, PDPR, PDZD2, PDZD4, PEG10, PENK, PEPD, PER1, PER3, PEX2, PFKFB1, PGAP1, PGC, PGM5, PHACTR2, PHAF1, PHF20L1, PHF23, PHF24, PHLDB1, PHLPP1, PHLPP2, PHOSPHO1, PI4KA, PIANP, PIAS1, PIAS2, PICK1, PIEZO1, PIGH, PIGK, PIK3C2G, PIK3CA, PIK3R3, PIK3R4, PIN4, PIP5K1B, PITPNM2, PITPNM3, PIWIL2, PKD1, PKHD1, PLA2G2D, PLA2G4D, PLA2R1, PLAAT5, PLB1, PLCB1, PLCD3, PLCG1, PLCG2, PLCH2, PLCL2, PLEC, PLEKHA1, PLEKHD1, PLEKHF1, PLEKHG3, PLEKHG5, PLEKHG6, PLEKHO2, PLIN4, PLPP2, PLPP4, PLRG1, PLXNB2, PLXNC1, PMEPA1, PNCK, PNISR, PNN, PNPLA6, POLD1, POLE2, POLN, POLQ, POLR1A, POLR1E, POLR1F, POLR1G, POLR3A, POLR3E, POLRMT, POM121L12, POMP, POMZP3, POP1, POR, POT1, POTEE, POTEG, POU6F2, PPARGC1B, PPFIA1, PPFIA3, PPFIA4, PPHLN1, PPIG, PPIL2, PPP1R10, PPP1R12A, PPP1R13L, PPP1R15B, PPP1R18, PPP1R42, PPP1R7, PPP1R9A, PPP1R9B, PPP2CA, PPP2R2C, PPP2R3B, PPP3CC, PPP4R2, PPP6R2, PPWD1, PRAMEF15, PRAMEF18, PRCC, PRDM15, PRDM2, PRDM7, PRDX4, PREP, PRG4, PRICKLE4, PRKAG3, PRKCSH, PRM3, PRMT3, PRODH, PRPF31, PRPF8, PRR15, PRR22, PRR27, PRR29, PRR3, PRR35, PRSS1, PRSS2, PRSS3, PRSS37, PRSS56, PRUNE2, PSD3, PSG6, PSMB3, PSMC2, PTCH2, PTDSS1, PTGIR, PTH2, PTHLH, PTK7, PTP4A2, PTPDC1, PTPN14, PTPN21, PTPN22, PTPN9, PTPRG, PTPRH, PTPRN, PTPRN2, PTPRO, PTPRS, PUF60, PUM2, PWWP2A, PXDNL, PXN, PYCR3, PYROXD1, PYROXD2, QPCT, QRICH2, R3HCC1L, R3HDM2, R3HDM4, RAB15, RAB26, RAB29, RAB3A, RAB40C, RAB4A, RAB5B, RAB7A, RABL6, RACGAP1, RAD1, RADIL, RAG1, RAG2, RAI1, RALGAPA2, RALGPS2, RAMAC, RAN, RANBP10, RANBP2, RANBP3, RANBP3L, RAP1GAP, RARRES2, RASA3, RASGRF2, RASGRP4, RASSF1, RASSF9, RBAK-RBAKDN, RBBP6, RBBP9, RBFOX1, RBM10, RBM26, RBM34, RBM5, RBMXL1, RBMXL3, RCC1, RCOR3, RDH10, RECQL, REEP3, REEP6, RELB, RELCH, RELL2, REN, REPIN1, REPS2, RERE, RERG, RESP18, RET, RFC5, RFPL1, RFPL4A, RFX1, RFX7, RFX8, RGL2, RGMA, RGS19, RGS6, RGS8, RGSL1, RHBDD1, RHBDD3, RHOB, RHPN2, RICTOR, RIMS1, RIN1, RING1, RIOK1, RIPK2, RIPK4, RLIM, RNASE6, RNF112, RNF168, RNF19A, RNF220, RNF225, RNF32, RNFT1, RNFT2, RNGTT, RP1, RPL18A, RPL28, RPS17, RPS21, RPS29, RPS6KB1, RPTN, RPTOR, RRAGB, RRAGD, RRAS2, RRN3, RRP12, RRP1B, RSPH4A, RSPO1, RSRC2, RSRP1, RTL5, RTTN, RUNX1T1, RUVBL2, RXFP2, RXFP4, RXRA, RYR1, RYR2, S1PR2, SAAL1, SACK1F, SALL1, SAMD13, SAMD14, SAP25, SASH1, SATB2, SBK3, SBNO2, SCAF1, SCAF11, SCAF8, SCAMP2, SCAMP4, SCAP, SCART1, SCFD1, SCGB1C1, SCGB1D4, SCGB3A1, SCHIP1, SCRN1, SDAD1, SDC2, SDHB, SDHC, SDK1, SDK2, SEC14L1, SEC14L2, SEC24D, SEC31A, SEC63, SEH1L, SEL1L3, SELENOP, SELL, SEMA5A, SENP2, SENP3, SENP6, SENP7, SEPTIN3, SEPTIN9, SERHL2, SERPINB8, SERPIND1, SERPING1, SESN3, SETD1B, SF3B3, SFI1, SFMBT1, SGCD, SGSM2, SGTA, SH2B2, SH3BP2, SH3GLB2, SH3PXD2A, SH3RF2, SH3YL1, SHANK2, SHISAL2A, SHOC2, SHPRH, SHROOM4, SHTN1, SI, SIDT1, SIGIRR, SIGLEC8, SIPA1L1, SIPA1L3, SIRPG, SIRT1, SIRT2, SIX3, SKI, SKIC8, SKIL, SKP2, SLC10A6, SLC12A7, SLC12A9, SLC14A1, SLC16A10, SLC17A6, SLC17A8, SLC19A1, SLC22A1, SLC22A12, SLC22A15, SLC24A1, SLC25A13, SLC25A22, SLC25A23, SLC25A3, SLC25A33, SLC25A47, SLC25A5, SLC25A52, SLC26A11, SLC27A5, SLC27A6, SLC2A13, SLC2A5, SLC34A2, SLC35F1, SLC35F5, SLC35H1, SLC3A1, SLC45A4, SLC46A3, SLC4A5, SLC60A2, SLC6A12, SLC7A4, SLC7A5, SLC9A7, SLC9C1, SLFN13, SLFN5, SLFNL1, SLIT1, SLIT2, SLITRK5, SMAD5, SMARCA1, SMARCC1, SMARCC2, SMARCD3, SMG1, SMIM18, SMIM22, SMOC2, SMPD2, SNAP91, SNRNP70, SNRPF, SNX14, SNX2, SNX21, SNX25, SORBS1, SORCS3, SORL1, SOS2, SOX11, SOX5, SP5, SPACA1, SPAG1, SPAG17, SPAG6, SPAG7, SPAM1, SPANXB1, SPATA31A6, SPATA4, SPATA6L, SPATC1, SPEG, SPINDOC, SPIRE1, SPMAP2L, SPNS1, SPOCK3, SPOP, SPTA1, SPTBN4, SPTLC2, SPX, SRD5A1, SREBF1, SREBF2, SRP19, SRPK2, SRPRA, SRPX, SRRD, SRRM3, SRRT, SSNA1, SSR2, SSTR3, SSUH2, SSX3, ST6GALNAC5, ST7L, ST8SIA1, STAB1, STARD5, STAT3, STAT6, STAU2, STC1, STEAP1, STK10, STK25, STK32A, STKLD1, STMND1, STN1, STOX2, STT3A, STX16, STX3, STX6, STX7, STXBP1, STYK1, SULT1C4, SUMF1, SUOX, SUPT6H, SUPT7L, SUZ12, SYCP3, SYNGAP1, SYNJ2, SYNM, SYT8, SYTL5, SZT2, TAF1C, TAF6, TAF7, TAFA5, TAGLN2, TAOK2, TAP2, TAS2R19, TAS2R30, TAS2R31, TAS2R46, TBC1D10A, TBC1D7, TBC1D9, TBC1D9B, TBK1, TBL1X, TBX20, TBXA2R, TCEA3, TCERG1, TCF20, TCF4, TCF7L2, TCHH, TCHP, TCP11L2, TDRP, TEK, TEKT4, TEKTL1, TENM2, TENM3, TENM4, TERT, TEX2, TFAP2A, TFAP2B, TFG, TG, TGFB2, TGIF1, TGIF2-RAB5IF, TGM2, TGOLN2, THADA, THAP11, THBS2, THEM5, THOC3, THRB, THSD7A, TIAM1, TICAM2, TICRR, TIGAR, TIGD4, TIMD4, TIMM17A, TIMM23, TIMP1, TLCD3B, TLCD4, TLE4, TLK2, TLX1, TM6SF1, TM6SF2, TMBIM1, TMC4, TMC6, TMCO4, TMEM106B, TMEM123, TMEM126B, TMEM132C, TMEM140, TMEM14B, TMEM184A, TMEM204, TMEM205, TMEM212, TMEM216, TMEM222, TMEM236, TMEM238, TMEM247, TMEM248, TMEM250, TMEM258, TMEM42, TMEM45B, TMEM63A, TMF1, TMPRSS12, TMPRSS2, TMTC4, TNF, TNFAIP3, TNFRSF11B, TNFRSF13B, TNKS, TNNI1, TNNI3K, TNNT2, TNNT3, TNRC6C, TNS2, TNXB, TOM1, TOMM20L, TOP1MT, TOR2A, TP53BP1, TP53I3, TPCN2, TPD52, TPRG1, TPRN, TPSD1, TPTE, TPTE2, TRABD, TRANK1, TRAPPC9, TREML2, TREX2, TRIM33, TRIM4, TRIM41, TRIM52, TRIM59, TRIM65, TRIO, TRIP10, TRIP11, TRMT10A, TRMT2A, TRPC4, TRPC4AP, TRPM1, TRPM2, TRPM6, TRPM7, TRPS1, TRRAP, TSC22D1, TSEN2, TSEN34, TSHZ2, TSHZ3, TSPAN3, TSPOAP1, TSSK3, TSTD3P, TTC13, TTC3, TTC39C, TTL, TTLL10, TTLL5, TTLL7, TTLL9, TTN, TTR, TUBA3D, TUBB8, TUBG1, TUBGCP2, TUBGCP6, TULP1, TULP2, TXLNA, TYMP, TYW1, U2SURP, UBA6, UBAC2, UBAP2L, UBE3B, UBE4B, UBN1, UBQLN1, UBR1, UBR3, UBR4, UBR7, UBTF, UBXN4, UBXN6, UCKL1, UFD1, UGCG, UGP2, UIMC1, ULBP2, ULK1, UNC13B, UNC13C, UNC13D, UNC80, UNC93B1, UQCRB, URB1, URI1, UROC1, UROS, USH1C, USH1G, USP10, USP24, USP34, USP53, USP8, UTP18, UTP25, UTRN, UVSSA, VAMP3, VAV1, VCF2, VDR, VEGFC, VIM, VLDLR, VN1R1, VPS13C, VSTM2L, VTA1, VWA3B, VXN, WASF3, WASHC5, WDFY3, WDFY4, WDHD1, WDR11, WDR17, WDR3, WDR44, WDR48, WDR49, WDR7, WDR75, WDR81, WDR87, WDR90, WFIKKN1, WFIKKN2, WIZ, WNK1, WNT16, WNT2, WNT7B, WNT8A, WNT9A, WRN, WTIP, WWC2, WWC3, XAB2, XDH, XIRP1, XPC, XPR1, XRCC5, XRN2, XYLT2, YBX3, YIF1B, YIPF2, YTHDF1, YWHAE, YWHAG, YWHAZ, ZAN, ZAP70, ZBTB11, ZBTB18, ZBTB37, ZBTB38, ZBTB5, ZBTB7B, ZC2HC1A, ZC3H18, ZDHHC11B, ZDHHC13, ZDHHC7, ZEB2, ZFAND2A, ZFAT, ZFHX2, ZFHX3, ZFP91, ZFPM2, ZFR, ZFYVE28, ZIC2, ZMIZ2, ZMPSTE24, ZMYM2, ZMYND8, ZNF106, ZNF185, ZNF208, ZNF211, ZNF214, ZNF217, ZNF223, ZNF253, ZNF257, ZNF273, ZNF28, ZNF281, ZNF292, ZNF319, ZNF367, ZNF407, ZNF417, ZNF420, ZNF425, ZNF428, ZNF429, ZNF442, ZNF451, ZNF492, ZNF503, ZNF507, ZNF510, ZNF518B, ZNF526, ZNF528, ZNF536, ZNF541, ZNF587, ZNF594, ZNF595, ZNF608, ZNF609, ZNF622, ZNF628, ZNF629, ZNF679, ZNF689, ZNF71, ZNF717, ZNF780B, ZNF784, ZNF804A, ZNF81, ZNF813, ZNF831, ZNF891, ZNF92, ZNRF2, ZNRF4, ZP3, ZSWIM2, ZXDB
